Paper: PMC12545096
Gene lists read by software from the paper's tables and supplementary files (Rummagene). Names were converted to human gene symbols, whatever the organism studied; row order is not kept.

Column: fnut-12-1663800.nxml-Table_1-Genes
Genes (5): CYP1A2 CYP2C9 CYP2E1 CYP3A4 GAPDH
